Gene lists read by software from the paper's tables and supplementary files (Rummagene). Names were converted to human gene symbols, whatever the organism studied; row order is not kept.

Genes (17): BCL11B DCX EGR2 EMX1 FOXG1 FZD9 GFAP HSP90AB1 KLF4 MAP2 NANOG PAX6 POU5F1 SOX2 TBR1 TTR TUBB3
Column: gels-11-00284.nxml-Table_1-Gene

Paper: PMC12027382
